Source: Rummagene, which extracts columns of genes from supplementary tables. Genes are given as human symbols even where the study used another organism, and not in the table's order.

Genes (28): ABL1, ADCY3, APC, ASXL1, ASXL2, ATM, ATR, ATRX, BARD1, BCAS1, BCOR, BCORL1, BRAF, BRCA1, BRCA2, BRCC3, BRIP1, BUB1B, CALR, CBL, CBLB, CBLC, CD40LG, CDAN1, CDC25B, CDH1, CDK4, CDKN2A
Column: BJH-189-967-s002.xlsx-Suppl_2-Supplemental_Table_2_Panel_of_tested_somatic_and_germline_mutations
Caption: Click here for additional data file

Genes (30): CFTR, CHEK2, CSF1R, CSF2RA, CSF2RB, CSF3R, CSNK1A1, CTCF, CUX1, DCLRE1C, DDX41, DKC1, DNAJC21, DNMT3A, EED, ELANE, EP300, ETNK1, ETV6, EZH2, FANCA, FANCB, FANCC, FANCD2, FANCE, FANCF, FANCG, FANCI, FANCL, FANCM
Column: BJH-189-967-s002.xlsx-Suppl_2-Unnamed_1
Caption: Click here for additional data file

Genes (30): FAT4, FBXW7, FH, FLT3, G3BP1, G6PC3, GALNT12, GAR1, GATA1, GATA2, GFI1, GFI1B, GIGYF1, GNA11, GNAQ, GNAS, HOXB13, HRAS, IDH1, IDH2, IDH3A, IKZF1, IRF1, JAK2, JAK3, JARID2, KDM6A, KDM6B, KDR, KIT
Column: BJH-189-967-s002.xlsx-Suppl_2-Unnamed_2
Caption: Click here for additional data file

Genes (29): HAX1, KLF1, KMT2D, KRAS, LUC7L2, MFSD11, MLH1, MPL, MRE11, MSH2, MSH6, MUTYH, MYD88, NBN, NF1, NFE2, NOP10, NOTCH1, NPM1, NRAS, NRP1, PALB2, PCLO, PDGFRA, PDS5B, PHF6, PIGA, PIGT, PLA2G4C
Column: BJH-189-967-s002.xlsx-Suppl_2-Unnamed_3
Caption: Click here for additional data file

Genes (30): NHP2, PMS2, POT1, PRF1, PRPF8, PRSS1, PTEN, PTK2, PTPN11, RAB12, RAD21, RAD50, RAD51, RAD51C, RAD51D, RET, RIT1, RPL11, RPL26, RPL35A, RPL5, RPS10, RPS17, RPS19, RPS24, RPS26, RTEL1, RUNX1, RUNX1T1, SAMD9
Column: BJH-189-967-s002.xlsx-Suppl_2-Unnamed_4
Caption: Click here for additional data file

Genes (29): SAMD9L, SBDS, SETBP1, SETD2, SF3A1, SF3B1, SH2B3, SMAD4, SMC1A, SMC3, SRP72, SRSF2, STAG2, STAT3, STAT5B, STK11, STK4, SUZ12, TERT, TET2, TINF2, TNFAIP3, TP53, U2AF1, U2AF2, VHL, VPS45, WAS, WASF2
Column: BJH-189-967-s002.xlsx-Suppl_2-Unnamed_5
Caption: Click here for additional data file

Genes (6): WASF3, WRAP53, WT1, XRCC2, XRCC3, ZRSR2
Column: BJH-189-967-s002.xlsx-Suppl_2-Unnamed_6
Caption: Click here for additional data file

Genes (7): BRCA1, CHEK2, CTC1, FANCG, SAMD9L, SBDS, TERT
Column: BJH-189-967-s002.xlsx-Suppl_3-Unnamed_1
Caption: Click here for additional data file

Genes (7): ASXL1, ETV6, PIGA, PTPN11, RUNX1, TET2, TP53
Column: BJH-189-967-s002.xlsx-Supp_7-Unnamed_4
Caption: Click here for additional data file

Paper: PMC8340733
